Paper: PMC5323100
Gene lists read by software from the paper's tables and supplementary files (Rummagene). Names were converted to human gene symbols, whatever the organism studied; row order is not kept.

Column: oncotarget-07-64575-s002.xls-Sheet1-Table_S1_Targets_of_the_transcription_factors_associated_with_cell_reprogramming
Caption: of these sets directly from published studies with a small change to their contents (**Table S1**)
Genes (212): ACADM, ACE, ACO2, ACOX1, ACTB, ACTG1, AKAP1, AKR1A1, ALDH2, AMD1, AMPD2, AMPD3, AP4M1, APC, APEX1, APP, ARF1, ARF4, ARSB, ATF4, ATF7, AVP, BAX, BBC3, BCL2, BCL2L12, BCL3, BMP4, BRCA2, BSG, CASP8, CBS, CCNB1, CCND1, CCND2, CD2, CD63, CD79B, CDK10, CDK4, CEACAM5, CEBPA, CFDP1, CHRNB1, CLCN6, CLNS1A, CSTB, CTSF, DBI, DCK, DKC1, DRC4, E2F1, EBP, EEF1A2, EIF4A1, EIF4E, EIF5A2, ELK1, ENO1, ETS2, FAH, FASN, FGFR4, FOSL1, FOXM1, FPGS, FXN, GALNS, GALT, GAPDH, GLA, GOLGA7, GSK3B, GSTP1, H2AZ1, H4C15, H4C16, H4C5, HBA2, HBB, HBE1, HDAC3, HERPUD1, HES1, HIF1A, HMBS, HMGN2, HNRNPA1, HNRNPA2B1, HSD11B2, HSP90AA1, HSP90AB1, HSPA8, HSPD1, ICAM1, ID3, IFRD2, IL11RA, IMPA2, INSR, IRF2, IRF3, ISG20, ITGB1, JUN, JUNB, KLF1, LBR, LMNA, LMNB2, MAGEA6, MAN2A2, MCM4, MCM7, MDM2, MELTF, MET, MGST1, MNX1, MPO, MSN, MST1, MTHFR, MUC1, NBN, NHERF2, NIT1, NME1, NOTCH4, NR1D1, NSUN2, NTHL1, NUCLEOLIN, OCA2, PABPC1, PAICS, PARP1, PDCD1, PDHA1, PER1, PEX3, PHB1, PIM2, PLA2G4A, PLK1, POLB, POLD2, POLR3D, PPID, PPP1R7, PRTN3, PSEN2, PSMA3, PSMB1, PTEN, PTGER2, PTMA, QDPR, RARB, RBM3, RCC1, RGS2, RHOG, RIDA, RPL10, RPL13A, RPL19, RPL22, RPL23A, RPL27A, RPL36A, RPS15, RPS19, RPS6, RXRB, SERPINE1, SIRT1, SLBP, SLC19A1, SLC2A4, SLC4A2, SMAD7, SQSTM1, SRD5A1, SRM, STAT6, STMN1, SURF6, SYNGR2, TCF12, TCIRG1, TERT, TFRC, TGFB1, TGFB3, TIMM17B, TNFRSF8, TOMM20, TOP1, TPM2, TSC2, TXN, UBA52, UCP3, UROD, VAMP2, VHL, WEE1, WT1, ZFP36L2, ZNF146

Column: oncotarget-07-64575-s002.xls-Sheet1-Unnamed_1
Caption: of these sets directly from published studies with a small change to their contents (**Table S1**)
Genes (1237): AACS, AANAT, AARS1, ABCB8, ABCC5, ABHD11, ABI3, ABT1, ACADS, ACBD4, ACIN1, ACOT7, ACOT8, ACOT9, ACP5, ACTB, ACTG1, ACTN1, ACTR6, ACVR2B, ADA, ADAM19, ADAMTS4, ADCY4, ADD1, ADGRA2, ADGRG1, ADH5, ADM, ADORA1, ADPRH, ADRB1, AFMID, AGPAT5, AGTRAP, AHNAK, AK1, AKAP1, AKAP12, ALAD, ALG9, ALKBH2, ALS2, AMH, AMOTL2, ANAPC11, ANAPC13, ANAPC2, ANGEL2, ANKRD10, ANKRD13A, ANKRD37, ANKRD53, ANLN, ANP32A, ANXA2, ANXA5, ANXA7, AOX1, AP1M1, AP2B1, AP3B2, APOC1, APOE, APRT, AQP5, ARHGAP1, ARHGAP12, ARHGAP22, ARHGAP26, ARHGAP28, ARHGAP30, ARHGAP45, ARHGEF10, ARHGEF18, ARID3A, ARL15, ARL4C, ARL6IP1, ARL8A, ARMC5, ARMC6, ARNT, ARRDC2, ARRDC5, ARTN, ARV1, ASS1, ASXL1, ATF2, ATF3, ATF4, ATF7IP, ATG4D, ATG7, ATN1, ATP1B1, ATP2A3, B3GALT6, B3GNT2, B3GNT4, B3GNT5, B3GNT7, B4GALNT4, B4GALT3, B4GALT5, BABAM2, BAIAP2, BAK1, BANP, BCAR1, BCAR3, BCAT2, BCCIP, BCL3, BDNF, BIRC6, BLOC1S1, BMF, BMP4, BMP8A, BRD8, BRIP1, BRWD1, BTG2, CABLES2, CACNA1A, CACNB1, CAD, CALM3, CALR, CALU, CAMK1D, CAMK2N1, CAPN10, CAPN2, CAPN5, CAPNS1, CARHSP1, CASP8AP2, CAVIN3, CBR3, CBX1, CBX3, CBX4, CBX5, CBX7, CC2D1B, CCDC25, CCDC38, CCDC77, CCHCR1, CCL27, CCN1, CCNL1, CCR6, CCT4, CCT6A, CD109, CD151, CD164, CD37, CD55, CD80, CD82, CD9, CDC37L1, CDC42BPB, CDC42EP2, CDC42EP3, CDC7, CDCA5, CDCA7, CDK5, CDK5RAP2, CDKL2, CDKN1A, CDKN1B, CDKN1C, CDKN2C, CDX1, CENPH, CENPL, CENPT, CEPT1, CFAP263, CFAP52, CFC1, CFDP1, CFL1, CHAF1A, CHD9, CHL1, CHML, CHMP2A, CHRNB4, CHST10, CHST3, CIC, CISH, CKAP2L, CKB, CKLF, CKS1B, CLCN6, CLDN14, CLDN4, CLDN7, CLIC1, CLN3, CLNS1A, CLPB, CLPTM1, CLTC, CMKLR2, CMTM1, CMTM3, CMTM6, CNGA1, CNIH3, CNIH4, CNOT7, CNTNAP1, COBL, COG1, COL4A1, COL4A2, COMT, COPS5, COPS8, COQ10B, COQ4, COQ5, CORO1C, COX5A, CPSF1, CPT1A, CREB3, CRIP1, CRKL, CRTAP, CRYZL1, CSNK1A1, CSNK1G1, CSNK1G2, CSRP1, CSRP2, CST3, CSTB, CTDSP1, CTNNA1, CTSW, CTTNBP2NL, CUL7, CXCL12, CXCL14, CXCL16, CYB5B, CYB5R1, CYGB, CYP20A1, CYP27B1, CYP2S1, DAB1, DALRD3, DARS2, DBF4, DCTD, DCTN2, DCUN1D3, DDAH2, DDB1, DDX19B, DDX5, DEF6, DENND2C, DEPDC1B, DERL2, DGKA, DHODH, DHPS, DHX35, DIDO1, DIXDC1, DNAJB1, DNPEP, DOCK1, DOHH, DPAGT1, DPYSL2, DPYSL5, DSG2, DST, DSTN, DUSP6, DYNC1I2, DYNC2I2, DYNLL1, DYRK3, E2F4, E4F1, EBF1, ECH1, ECHDC2, ECT2, EEF1A1, EEF2K, EFEMP2, EFNB3, EGR1, EIF1, EIF2A, EIF4A2, EIF5B, ELF3, ELL, ELMO1, ELP1, EMILIN1, EMP1, EMP2, EN2, ENO1, ENO3, ENPP4, EPHA2, EPHA4, EPHB3, EPHX2, ESCO2, ESPN, ETFB, ETNK2, EVX1, EVX2, EWSR1, EXOSC5, EZH1, F2RL1, FAAH, FABP5, FAF1, FAHD1, FARP2, FBLN1, FBXL19, FBXL8, FBXO15, FBXO27, FBXO31, FCHO2, FEV, FGF18, FKBP5, FLAD1, FLRT2, FMNL1, FN1, FOSL1, FOXB1, FOXRED2, FRAT1, FSCN1, FUBP3, FXYD1, FXYD4, FXYD7, FYRD1, FZR1, GABARAP, GABARAPL2, GABBR1, GAD1, GAK, GAPDH, GATA3, GATAD2A, GBX2, GCGR, GCLC, GDF15, GDPD5, GFER, GFPT2, GFRA2, GGA2, GGT1, GIPC1, GIPC2, GIT2, GJB4, GJB5, GLCCI1, GLTP, GLUL, GMFG, GMNN, GMPR2, GNA11, GNA13, GNAI3, GNB2, GNGT2, GNPDA1, GOT1L1, GPA33, GPC1, GPD1L, GPD2, GPR135, GPR139, GPR152, GPR84, GPRC5A, GPRC5C, GPX1, GRHL3, GRIN2A, GRPEL2, GRTP1, GSG1, GSK3B, GSTM1, GTF2A1, GTF2I, GTPBP6, H1-2, H1-3, H2AC13, H2AC7, H2AC8, H2AJ, H2AX, H2BC13, H2BC14, H2BC15, H2BC3, H3C1, H3C10, H3C4, H3C8, H4C1, H4C12, H4C16, H4C4, H4C6, H4C8, HAGH, HAND1, HAND2, HAS3, HCFC1, HCK, HDAC10, HDAC5, HDC, HDLBP, HELZ, HES1, HEXB, HEXIM1, HIC2, HINT1, HMGA2, HOOK2, HOXA13, HOXA7, HOXA9, HOXB13, HOXB4, HOXB7, HOXC12, HOXC5, HOXC6, HOXD10, HOXD9, HPS3, HRC, HRK, HS3ST3B1, HS6ST1, HSF4, HSP90AA1, HSPA1A, HSPA1B, HSPA1L, HSPA2, HSPA4L, HSPB8, HTRA1, HYAL1, HYAL2, HYAL3, ICAM1, ID2, IDH1, IER2, IFI30, IFITM1, IFITM2, IFNAR2, IFRD1, IFT140, IFT20, IGF2, IGF2BP3, IGFBP5, IGSF21, IGSF9, IL36R, IL6ST, IMP4, IMPDH1, INCENP, INTS3, INVS, IPO9, IQGAP1, IRAK3, IRF5, IRF6, IRX5, ISLR2, ITGA3, ITGB3BP, ITPK1, ITPKA, JAK3, JAM2, JARID2, JPT1, JUNB, JUP, KATNAL1, KATNB1, KCNC2, KCNH2, KCNH3, KCNH7, KCNS3, KCTD18, KCTD9, KIF1B, KIF1C, KIF20A, KIF2C, KIF5A, KIF9, KIFC1, KIFC3, KIT, KLC4, KLF13, KLF16, KLF2, KLF4, KLF5, KLF8, KLF9, KLHDC3, KLHL18, KLK1, KRABD3, KRT17, KRT19, KRT8, KRT85, KRTCAP2, KYAT1, KYAT3, L1CAM, LACTB2, LAMC2, LAPTM4A, LASP1, LDB1, LEFTY1, LEPROT, LFNG, LGALS3, LGI4, LHB, LIG1, LIMK1, LMAN2L, LMBR1L, LNPEP, LOX, LRPPRC, LRRC2, LRRC34, LRRC59, LRRC61, LRRFIP1, LRRN2, LRSAM1, LSM2, LSM4, LTK, LY6G6C, LY75, LYRM1, LYRM7, LZTS2, MAD1L1, MAD2L2, MAFB, MALL, MAN1B1, MAP1LC3B, MAP2K7, MAP3K1, MAPK6, MAPKAPK3, MAPT, MARK2, MARS2, MAX, MBOAT2, MCL1, MCRS1, MDK, MED11, MESD, METTL1, METTL4, MFN2, MFSD1, MGA, MGAT3, MGST3, MIB2, MIS12, MLLT11, MLLT6, MMP11, MMP14, MNAT1, MNT, MOCOS, MORF4L1, MOS, MOSPD3, MOV10, MPZ, MPZL1, MREG, MRPL13, MRPL38, MRPL49, MRPS12, MRPS18B, MSH5, MSH6, MSN, MSX1, MSX2, MTBP, MTFR1, MTHFR, MTMR9, MTSS1, MUS81, MYBBP1A, MYBL1, MYBL2, MYBPH, MYC, MYCBP, MYL7, MYO1B, MYO5A, MYOZ1, MZF1, NANOG, NANOS3, NCAM1, NCK1, NCK2, NCOR2, NDE1, NDRG1, NDRG2, NDUFB4, NDUFS2, NECTIN1, NEDD8, NEFL, NEK2, NEK7, NEK8, NFATC2, NFATC3, NFATC4, NFKBIA, NFYC, NGFR, NHEJ1, NHERF1, NID1, NID2, NIF3L1, NKX1-2, NLN, NMUR1, NNAT, NOL12, NOL3, NOLC1, NOTCH1, NOTCH4, NOXO1, NPC2, NPDC1, NPEPPS, NPHS1, NPR3, NPTXR, NQO1, NRDC, NRM, NSFL1C, NUCKS1, NUDT21, NUP160, NUP43, NUP88, NUPR1, NUSAP1, NUTF2, NVL, OAS2, OCEL1, OCLN, OGA, OGFOD1, OGT, OIP5, OPLAH, OPN3, ORMDL2, OSR2, OTUD7B, OTX2, OXCT1, PADI2, PAFAH2, PAK1IP1, PAK4, PAK6, PANX1, PARP1, PARP14, PARP16, PARP6, PAX6, PCGF1, PCK2, PCMT1, PCNA, PCP2, PDCL3, PDE4DIP, PDE6A, PDE8A, PDGFA, PDIA5, PDIK1L, PDK1, PDLIM5, PDXK, PEBP1, PEF1, PEX12, PEX13, PEX3, PFKP, PFN1, PGAM2, PGGHG, PGLS, PGM2, PHC1, PHF23, PHLDA2, PHLDB1, PIM1, PIP5K1C, PIPOX, PKD1L3, PKD2, PLA2G6, PLAC9, PLCB3, PLCD1, PLCD3, PLEK2, PLEKHF1, PLEKHF2, PLEKHG2, PLEKHG3, PLEKHH3, PLEKHJ1, PLOD3, PLTP, PML, PMP22, PMS2, PMVK, PNKP, POFUT2, POLD1, POLR3B, PORCN, POU2F1, POU4F2, POU5F1, PPIB, PPIL1, PPIL3, PPL, PPM1L, PPM1M, PPOX, PPP1R10, PPP1R14B, PPP1R14D, PPP1R15B, PPP1R9B, PPP2R5B, PPP6C, PRDM8, PRDX2, PRDX4, PRDX5, PRIMA1, PRKAR1B, PRMT2, PROKR2, PRR11, PRR13, PRUNE1, PSEN2, PSPH, PTBP1, PTCH2, PTGES2, PTGFRN, PTMA, PTPN12, PTPN14, PTPN6, PTPRS, PUM1, PYCARD, PYGO2, PYM1, QTRT2, RAB10, RAB20, RAB3D, RAB5B, RAB8A, RABIF, RAC3, RACGAP1, RAD23A, RAF1, RALB, RALBP1, RANBP17, RANGAP1, RAP2A, RARG, RASGRP2, RASSF1, RAX, RB1CC1, RBBP5, RBKS, RBM14, RBM3, RBM38, RCC1, RCN1, RDH5, RDX, REEP3, REST, RET, RGMA, RGS19, RGS20, RHBDD2, RHBDD3, RHEB, RHEBL1, RHOF, RIF1, RIPK1, RMND5B, RNASEH2A, RNASEH2B, RND2, RNF10, RNF13, RNF14, RNF151, RNF38, RNMT, ROBO4, ROR2, RPA3, RPAIN, RPAP1, RPL10, RPL12, RPL13A, RPL18, RPL19, RPL21, RPL22, RPL23, RPL31, RPL7A, RPL8, RPLP2, RPP25, RPS11, RPS14, RPS19, RPS2, RPS26, RPS29, RRM2B, RTEL1, RTN1, RTN3, RUSC2, RWDD1, RYBP, SACM1L, SALL4, SAMD4B, SAMM50, SARS2, SATB2, SCN4B, SCO1, SDF2L1, SDF4, SDHB, SDHC, SEC14L1, SEMA6B, SENP5, SERINC1, SERPINB5, SERTAD2, SERTAD3, SET, SETD5, SF3A2, SFN, SFRP1, SFXN3, SGCB, SGO1, SGTB, SH3BGRL2, SH3BP1, SH3GL1, SHC1, SHF, SHROOM3, SIX2, SIX3, SKI, SLBP, SLC12A4, SLC12A7, SLC12A8, SLC13A2, SLC15A1, SLC18A3, SLC19A3, SLC1A1, SLC1A3, SLC1A4, SLC20A1, SLC25A1, SLC25A10, SLC25A19, SLC25A25, SLC25A36, SLC25A39, SLC25A4, SLC25A40, SLC25A5, SLC26A2, SLC2A3, SLC30A1, SLC30A2, SLC35F2, SLC35F5, SLC38A2, SLC38A4, SLC39A14, SLC39A4, SLC3A2, SLC44A1, SLC44A2, SLC44A4, SLC4A2, SLC5A6, SLC66A3, SLC6A15, SLC6A7, SLC7A5, SLCO4A1, SLCO4C1, SLK, SMAD7, SMCR8, SMYD2, SNAPC2, SNAPC3, SNUPN, SNX1, SNX10, SOCS2, SOD2, SORCS2, SOS1, SOX12, SOX13, SOX15, SOX2, SOX30, SP1, SP5, SPATA7, SPATS1, SPHK2, SPIC, SPINT1, SPP1, SPRED1, SPRED2, SPRY2, SPRY4, SPRYD3, SPTY2D1, SRC, SRP54, SSNA1, ST14, ST6GALNAC6, STEAP3, STK11IP, STK32A, STK35, STK40, STMN1, STMN3, STOML1, STT3B, STX8, STXBP2, SULF2, SUMO2, SURF6, SUSD2, SYNGR3, SYT14, TACC3, TACR2, TAGLN2, TAPBP, TBC1D13, TBC1D17, TBC1D19, TBC1D9, TBL1X, TBL1XR1, TBX2, TBX3, TBX6, TCEA3, TCF19, TCOF1, TCP11, TCP11L2, TCTA, TEAD2, TERF1, TFB2M, THAP11, THBS2, THOC1, THRAP3, THUMPD1, TIAM1, TIMM13, TIPRL, TJP2, TJP3, TK1, TK2, TKFC, TLCD1, TLE2, TLE6, TLN1, TLNRD1, TLX2, TM4SF5, TMBIM4, TMC6, TMC8, TMEM109, TMEM129, TMEM131, TMEM168, TMEM175, TMEM177, TMEM37, TMEM40, TMEM41B, TMEM50A, TMEM50B, TMEM51, TMEM63A, TMEM63C, TMEM65, TMEM74, TMEM97, TMOD3, TNFAIP1, TNFSF13, TNIP2, TOB2, TOMM40L, TOP3A, TPD52, TPM4, TPR, TRADD, TRIB3, TRIM14, TRIM25, TRIM35, TRIM44, TRIM46, TRIM7, TRIM8, TRIOBP, TRIP13, TRIP4, TRPM4, TRUB2, TSEN34, TSPAN4, TSPAN9, TSPO, TTL, TUBB2A, TUBB3, TUFT1, TULP4, TXNDC9, TXNIP, TXNRD2, UBB, UBC, UBE2C, UBE2O, UBLCP1, UBQLN1, UCK2, UHMK1, UHRF1, UNC13A, UNG, UPP1, USP10, USP21, USP3, USP8, UTF1, UTP4, VASP, VAT1, VCPIP1, VEGFC, VPS37A, VPS4B, VWC2, WDFY3, WEE1, WFDC2, WNT1, WSB1, WSB2, XBP1, XPO1, XRN2, YBX1, YPEL3, YWHAG, YWHAH, ZBTB40, ZBTB44, ZBTB7A, ZC3H12A, ZC3H7A, ZC3HAV1, ZCCHC14, ZCCHC7, ZFP36, ZFP36L1, ZFP36L2, ZFP41, ZFP42, ZFP57, ZFYVE16, ZFYVE28, ZIC2, ZIC5, ZMYND15, ZNHIT1, ZNHIT2, ZNHIT3, ZNRF1, ZP3, ZSWIM3, ZWINT

Column: oncotarget-07-64575-s002.xls-Sheet1-Unnamed_2
Caption: of these sets directly from published studies with a small change to their contents (**Table S1**)
Genes (972): AASDH, ABCB7, ABCF2, ABHD11, ABHD2, ABRACL, ACADM, ACAT2, ACO2, ACOT8, ACSL4, ACTMAP, ACTR1A, ACTR1B, ADAR, ADD3, ADO, AHSA1, AJUBA, AK3, AKIRIN1, AKIRIN2, ALCAM, ALG9, ALKBH1, ALKBH7, AMIGO2, AMOTL1, ANGPT1, ANKMY2, ANKRD1, ANKRD49, ANO8, ANP32A, ANP32B, ANXA1, AP1G1, AP1S2, AP2A1, AP3B1, APEX2, APH1A, APLP2, APOA2, APOB, APOM, AQP2, ARF3, ARF4, ARHGAP1, ARHGAP11A, ARID1B, ARID5B, ARIH1, ARMC6, ARMCX1, ASAH1, ASB1, ASCC2, ASXL1, ATAD2, ATF4, ATG13, ATG4C, ATP11C, ATP5IF1, ATP5PB, ATP6V1A, ATP6V1G1, AURKA, AVL9, AXIN2, B2M, B3GALT4, B4GALT6, BAG5, BAG6, BAMBI, BCAT1, BCKDHA, BCL9, BCL9L, BCLAF1, BLCAP, BMP2, BMP7, BNIP1, BRK1, BSCL2, BUB1B, BUB3, BZW2, C12orf60, C1orf21, C1orf54, C20orf96, CA2, CA4, CAAP1, CABLES1, CACHD1, CACNA1A, CACNA2D1, CALB1, CALD1, CALM2, CALR, CAND1, CAPZA2, CARS2, CASP9, CAV1, CAVIN3, CBX3, CBX5, CCDC12, CCDC174, CCDC93, CCN1, CCN2, CCT6B, CCT7, CDC123, CDC14B, CDC16, CDC42EP4, CDC45, CDC7, CDH1, CDH2, CDK14, CDK16, CDK17, CDK6, CDS2, CDYL, CEBPZ, CELF2, CEP20, CEP95, CEPT1, CER1, CETN3, CFAP298, CFAP36, CFAP68, CFL1, CHCHD5, CHD2, CHST4, CIAO2A, CIBAR1, CISD1, CITED2, CKS2, CLDN6, CLIC1, CLIC4, CLMP, CLN3, CNBP, CNMD, CNN2, CNN3, CNOT8, CNTNAP3, COA8, COG7, COL12A1, COL4A5, COL4A6, COL7A1, COMMD3, COMMD7, COPE, COTL1, COX6A1, CPT1A, CRIPTO, CRYZ, CS, CSNK1E, CSTF1, CSTF3, CTSV, CXADR, CYB5B, CYLD, CYP1B1, CYP2R1, CYP2S1, DARS2, DCAF11, DCAF13, DCAKD, DCLRE1C, DCTN5, DCUN1D5, DCX, DDA1, DDIAS, DDX17, DDX18, DDX20, DDX23, DDX39A, DDX41, DDX49, DDX5, DESI2, DHCR7, DHDDS, DHRS3, DHX38, DIDO1, DKK1, DLGAP5, DMXL1, DNAAF9, DNAJB14, DNAJC16, DNAJC2, DNAJC8, DNAJC9, DNM2, DPAGT1, DPCD, DPH6, DPM1, DPPA4, DPYSL2, DPYSL3, DRAM2, DSCC1, DTNA, DTX2, DUSP12, DUSP6, DVL2, DYM, E2F3, ECPAS, EEF1E1, EEF2, EGLN3, EHBP1, EHD4, EIF2A, EIF2AK3, EIF3D, EIF3F, EIF4B, EIF4ENIF1, EIF4G2, EIPR1, ELL2, ELP6, EMC7, EMC9, ENPP2, ENSA, ENTPD1, EOMES, EPHA1, EPM2AIP1, EPS15L1, ERBB2, ERCC1, ERH, ETNK1, EXD2, EXOC4, EXOSC5, EXOSC9, EXPH5, EXTL2, F11R, FAM124A, FAM131B, FAM20C, FANCA, FANCF, FANCL, FARSA, FAXDC2, FBLN1, FBXL14, FBXO31, FBXW11, FDPS, FEM1A, FEM1C, FERMT1, FEZ1, FGF2, FGFR1, FGFR2, FHIT, FKBP1B, FOXJ2, FOXN3, FOXO1, FOXO3, FRAT2, FUS, FXR1, FXYD5, FZD10, FZD2, FZD7, FZD8, GALK2, GANC, GART, GAS2L1, GATA6, GATAD1, GBF1, GDE1, GDF3, GGA1, GJA1, GLA, GLG1, GLIPR2, GLUD1, GNA13, GNAI1, GNG10, GNG12, GNPTAB, GOLGA4, GOLIM4, GORASP2, GPC4, GPC6, GPN1, GPR108, GRHL2, GRIPAP1, GRK3, GRPEL2, GSK3A, GSPT2, GSTCD, GSTT2, GTF2E1, GTF2H2, GTF3C4, GTPBP1, GTPBP3, GXYLT1, GYPC, H2AC18, H2AC25, H2AJ, H2AX, H2AZ1, H2BC5, H4C3, HAPSTR1, HAS2, HBP1, HCFC1R1, HECTD2, HELLS, HESX1, HEXIM2, HEY2, HHEX, HIGD2A, HLTF, HMBOX1, HMG20A, HMGN4, HNRNPA1, HNRNPA2B1, HNRNPH2, HNRNPUL1, HOXB5, HSD17B12, HSPA4, HSPA5, HSPBAP1, ICMT, ID1, ID2, IDH3A, IER5L, IFI16, IFT27, IFT52, IGDCC4, IGF2BP3, IGFBP2, IGFBP3, IGFLR1, IL1RAPL1, ILF2, ILF3, INF2, ING1, ING4, INO80C, INPP4A, INTS12, IQCK, IRX2, ISCU, ISOC2, ITGB1, IWS1, JADE1, JARID2, JOSD1, JPT1, JUN, JUP, KANK1, KAT6A, KATNB1, KATNBL1, KCNN2, KCTD15, KCTD2, KDELR3, KDM2A, KDM3A, KDR, KHDRBS1, KHSRP, KIAA1143, KIAA1217, KIF15, KIF26A, KIF9, KLF5, KLF7, KLHL18, KLHL4, KLHL5, KNTC1, KPNA3, KRR1, KRT18, LAMA4, LARGE1, LARP7, LARS1, LCMT2, LEFTY1, LEFTY2, LEPROTL1, LHPP, LIN37, LINGO1, LMCD1, LRAT, LRFN3, LRIG3, LRP2, LRP3, LRRC49, LRRN1, LSM3, LSM5, LYPD1, MAN2C1, MAP1LC3B, MAP3K11, MAP3K12, MAPDA, MAPK14, MAPK8, MARVELD2, MAT2B, MBOAT2, MCC, MCTS1, MDH1, MED12, MED23, MED25, MEF2A, METTL8, MICA, MICB, MINDY2, MKKS, MKRN1, MLH1, MLLT10, MMP2, MMP9, MOB3B, MOBP, MORF4L1, MORF4L2, MOV10, MPDZ, MPV17L2, MRAP2, MRE11, MRPL27, MRPL37, MSC, MSH2, MSL3, MTFR2, MTM1, MTMR1, MUS81, MYEF2, MYO3A, MZT2A, NAA30, NAA38, NAALAD2, NADSYN1, NANOG, NAP1L2, NBR1, NCAPD2, NCOR1, NDUFA13, NDUFAF7, NDUFB3, NDUFS2, NEBL, NEDD4L, NEMF, NFAT5, NFE2L3, NFS1, NIF3L1, NIP7, NKTR, NME7, NMT1, NMU, NOC3L, NODAL, NOL6, NOLC1, NOP16, NPAS2, NSD3, NSMCE3, NSUN3, NT5C2, NUCKS1, NUDT5, NUP54, NUSAP1, NVL, OAZ2, OBI1, OBSL1, ODF2L, OGA, OIP5, OLFML3, ORC1, ORC6, OSBPL1A, OSGEP, OSR1, OTUB1, OTUD7B, OXA1L, P4HA1, PALB2, PAPSS2, PARG, PARP8, PBDC1, PBX1, PCBP1, PCLAF, PCNA, PCNX3, PDCL, PDHB, PDPN, PEA15, PERP, PEX1, PEX2, PGAP3, PHF23, PHF8, PHGDH, PHTF2, PICALM, PIGL, PIH1D1, PIK3R2, PIM2, PIP4P1, PIPOX, PITX2, PKIB, PKIG, PKMYT1, PLEKHA3, PLEKHG3, PLIN2, PLPP1, PMEL, PNISR, PNMA1, PODXL, POLL, POLR1A, POLR3D, POLR3G, POU2F1, POU4F1, POU5F1, PPFIBP1, PPIL3, PPP1R16B, PPP1R2, PPP2R1A, PPP2R1B, PPP2R3A, PPP2R3C, PPP2R5C, PRCP, PRDM14, PREPL, PRNP, PRORP, PRPF19, PRPF31, PRPF38A, PRPF39, PRR11, PRSS8, PSEN2, PSENEN, PSMA1, PSMB1, PSMB4, PSMB5, PSMC2, PSMD14, PSMD9, PSME3IP1, PTCD3, PTN, PTPN1, PTPN2, PWP1, R3HDM1, RAB15, RAB17, RAB25, RAB38, RAB3GAP2, RAB5A, RAB5B, RABL3, RAD23A, RAD54B, RAI1, RANBP10, RANGAP1, RAP1A, RARB, RASA1, RASGRF2, RASL11B, RBBP4, RBFOX2, RBM14, RBM22, RBM39, RBM4, RBM7, RBP1, RBPMS, RESF1, REST, RETREG3, RFX1, RGS10, RIC8B, RIF1, RIPK1, RNF121, RNF2, RNF24, RNF25, RNF31, ROMO1, ROR1, RPL17, RPL21, RPL32, RPLP1, RPP25, RPRD1A, RPS13, RPS18, RPS26, RPS27A, RPS3A, RRN3, RRS1, RSPRY1, RSRC2, RUMY2, RUNX1T1, RYR3, S100A11, SALL1, SALL2, SALL3, SARAF, SART3, SASH1, SAT2, SAV1, SC5D, SCAF1, SCAF4, SCG5, SCGB3A2, SCNM1, SCNN1A, SDC4, SEC22B, SEC22C, SEC24A, SECISBP2, SELENOP, SEMA3C, SEMA4F, SENP2, SERINC3, SERP1, SERPINA1, SERPINH1, SET, SF3B1, SF3B5, SFI1, SFRP1, SFRP2, SFT2D3, SGK1, SGK3, SGMS1, SHLD2, SIN3B, SKA2, SKIL, SLAIN2, SLC1A1, SLC30A7, SLC36A4, SLC39A9, SLC40A1, SLC44A1, SLC49A4, SLC4A1AP, SLC7A11, SLC7A5, SLIRP, SLX1B, SMAD3, SMARCAD1, SMDT1, SMG5, SMIM3, SMIM7, SNRNP70, SNRPA, SNRPE, SNRPN, SNUPN, SNX1, SON, SORBS1, SOX2, SP2, SPAG9, SPARC, SPART, SPIRE2, SPRED1, SPRY1, SRSF4, SS18L2, SSBP2, SSBP3, ST3GAL2, STAT3, STC1, STK11IP, STK36, STRN, STXBP2, SUFU, SUGP2, SULF1, SUMO1, SUPT4H1, SUPT7L, TAF12, TAF4B, TAL1, TALDO1, TARBP2, TBC1D10B, TBCC, TBK1, TBL1X, TBL1XR1, TBP, TCAF1, TCEAL8, TCEANC2, TCERG1, TCF20, TCF7L1, TCF7L2, TDRP, TERF1, TFB2M, TFPT, THAP1, THAP8, THBS2, TIA1, TIAL1, TIAM1, TIMM23, TIMP4, TLCD1, TLE2, TLE3, TMED10, TMEM108, TMEM109, TMEM123, TMEM135, TMEM160, TMEM170A, TMEM205, TMEM208, TMEM245, TMEM259, TMEM43, TMEM59, TMEM60, TMEM63A, TMEM87A, TMSB10, TMT1A, TNC, TNFRSF12A, TNPO1, TNRC6A, TOMM40L, TOP2A, TPX2, TRAF7, TRIM16, TRIM22, TRIM24, TRIP10, TRIP4, TRPC4AP, TSC22D1, TSC22D2, TSPAN6, TTC31, TTF1, TTF2, TUBG1, TXNDC5, TXNRD1, TYW3, UBALD1, UBALD2, UBAP2, UBC, UBE2D3, UBE2S, UBE2T, UBE2W, UBP1, UBQLN4, UBR5, UFD1, UFM1, UIMC1, UNC5D, UQCR10, URM1, USP10, USP16, USP3, USP44, USP7, UTP14A, UXS1, VAPB, VCAN, VCPKMT, VIM, VIPAS39, VLDLR, VOPP1, VPS35, VPS52, VRK2, VRK3, VRTN, VWA5A, WARS1, WBP11, WBP1L, WDCP, WDHD1, WDR20, WDR36, WDR6, WDR62, WDR77, WDR81, WDTC1, WEE1, WWC3, XAB2, YAP1, YJU2, ZC2HC1A, ZCCHC3, ZCRB1, ZEB2, ZFAND6, ZFP36L1, ZFP42, ZIC1, ZIC2, ZIC3, ZIK1, ZNF112, ZNF174, ZNF185, ZNF202, ZNF217, ZNF226, ZNF281, ZNF286A, ZNF300, ZNF331, ZNF398, ZNF473, ZNF516, ZNF521, ZNF551, ZNF664, ZNF684, ZNF701, ZNF770, ZNRF2, ZSCAN10, ZSCAN32

Column: oncotarget-07-64575-s002.xls-Sheet1-Unnamed_3
Caption: of these sets directly from published studies with a small change to their contents (**Table S1**)
Genes (244): AASDH, ABTB2, ACD, ADD3, ALKBH1, AMIGO2, ANKHD1, ANKRD1, ARID1B, ARMCX5, ARPC5, ATAD2, ATP6V1D, ATP6V1G1, AUH, B3GALT4, BAG5, BAMBI, BLCAP, BMP7, BUB1B, BUB3, CA2, CA4, CABLES1, CACNA2D1, CAPZA2, CAVIN3, CBY1, CCN2, CDC123, CDC14B, CDC50A, CDC7, CDH1, CDYL, CHST5, CNTNAP3, COL12A1, COMMD3, COMMD7, CPT1A, DBR1, DDX31, DHDDS, DHRS3, DKK1, DNAJC9, DPYSL2, DPYSL3, DTNA, DUSP12, DUSP6, EIF2S1, ELAVL2, ENPP2, ENTPD1, EPHA1, EXOSC9, FBXW11, FEZ1, FGF2, FGFR1, FGFR2, FOXO1, FRAT2, FUS, GADD45G, GAS1, GATA6, GJA1, GLDC, GNG10, GNPTAB, GPC3, GPS1, GRHL2, GRID2, GTF3C4, GTPBP1, GTPBP3, H2AJ, H2BC21, HAS2, HESX1, HHEX, HMG20A, HMGB2, HOXB5, ICMT, ID2, IER5L, IFI16, IL1RAPL1, IRX2, JARID2, JOSD1, JPT1, JUND, JUP, KCNMB4, KCNN2, KDR, KIAA1143, KIF15, KIFBP, KLF5, KLF7, KLHL4, KLHL5, LAMA4, LARGE1, LHPP, LINGO1, LRAT, LRFN3, LSG1, MAGED2, MAN2C1, MAP3K3, MCC, MED11, MED12, MEIS2, MKRN1, MLLT10, MMP2, MRPL13, MSC, MTM1, MYEF2, NAALAD2, NANOG, NCBP1, NEBL, NEFL, NFE2L3, NPLOC4, NR2F2, NUCKS1, NUDT5, OBSL1, OGA, PAK1, PARD3, PARG, PCLAF, PDCL, PHF8, PHGDH, PIP5K1C, PIPOX, PLAA, PLPP1, POLR3G, POU5F1, PPP2R1B, PPP2R3A, PRKRIP1, PRPF31, PRPF38A, PRPS1, PRR11, PSMA3, PTPN2, RAB5A, RAD51C, RAD54B, RBM22, RDH10, REST, RFNG, RIC8B, RIF1, RNF24, ROR1, RPL32, RPS18, RPS3A, SET, SFRP1, SFRP2, SFXN1, SGMS1, SKIL, SLC44A1, SLC4A1AP, SMARCAD1, SMG5, SNX5, SORBS1, SOX17, SOX2, SPAG9, SPRED1, SSBP2, STAT3, SULF1, SUPT7L, TAF12, TALDO1, TBC1D22B, TBL1XR1, TCF12, TCF20, TCF4, TCF7L1, TFPT, TGIF2, THBS2, TIMM23, TJP3, TLE3, TNC, TNRC6A, TOP2A, TRA2A, TRIM22, TRIM24, TRIP4, TRPS1, TSC22D1, TXN2, UBE2D3, UBR5, UFM1, URM1, USP44, USP7, VPS52, WDFY3, WDR20, WDR36, WDR70, WEE1, YJU2, ZDHHC6, ZEB2, ZFP36L1, ZHX2, ZIC1, ZIC2, ZKSCAN5, ZMPSTE24

Column: oncotarget-07-64575-s002.xls-Sheet1-Unnamed_4
Caption: of these sets directly from published studies with a small change to their contents (**Table S1**)
Genes (628): AASDH, ABCB7, ABCF2, ABHD11, ABLIM1, ABTB2, ACIN1, ACO2, ACOT8, ACOX1, ACTMAP, ACTR1A, ADAR, ADD3, ADGRL1, AK3, AKT1S1, ALCAM, ALDH7A1, ALPL, AMOTL1, ANKHD1, ANKRD1, ANP32A, ANP32B, AP2A1, AP3B1, APEX1, APH1A, APP, AQP2, ARF3, ARF4, ARFGEF1, ARHGAP1, ARHGAP11A, ARID1B, ARID4B, ARID5B, ARIH1, ARL4D, ARMC6, ARRDC3, ATAD2, ATF3, ATF4, ATP5PB, ATP6V1G1, AUH, AVEN, B3GALT4, B4GALT6, BAMBI, BCAT1, BCKDHA, BCL9, BCLAF1, BDH2, BMP2, BMP7, BTF3L4, BTG1, BUB1B, BUB3, C12orf60, C1orf174, C1orf21, C1orf54, C20orf96, CA2, CA4, CABLES1, CACHD1, CACNA1A, CACNA2D1, CALM2, CALR, CAPRIN1, CAPZA2, CASP9, CAVIN3, CBX3, CBX5, CBY1, CCDC93, CCN1, CCN2, CCND1, CDC14B, CDC42BPA, CDC7, CDH2, CDH3, CDK6, CDYL, CER1, CETN3, CFAP20, CFL1, CIAO2A, CISD1, CLIC4, CLN3, CLP1, CNOT8, COL12A1, COMMD3, COMMD7, COPB1, COPS7A, CPT1A, CREB3L4, CRIM1, CSNK1E, CTH, CXCL5, CYB5R2, DARS2, DCAKD, DDX17, DDX21, DDX5, DGLUCY, DHDDS, DHRS3, DHX38, DIAPH3, DIDO1, DKK1, DNAAF9, DNAJC16, DNM2, DPAGT1, DPP3, DPYSL2, DPYSL3, DTNA, DUSP12, DUSP6, DVL2, E2F3, EAPP, ECPAS, EEF2, EGLN3, EIF3F, EIF4G2, ELAVL2, ENPP2, ENSA, EPHA1, EPM2AIP1, ERBB2, ERRFI1, ETHE1, EXOC5, EXOSC5, EXOSC9, EXPH5, FAM76B, FANCC, FANCF, FARSA, FBXL14, FBXL19, FBXO11, FBXO16, FBXW11, FEM1A, FEZ1, FGF2, FGFR1, FGFR2, FIP1L1, FOXJ2, FOXN3, FOXO1, FOXP1, FRAT2, FTL, FUS, FXYD5, FZD1, FZD2, FZD3, FZD7, G3BP1, GADD45G, GBF1, GDAP1, GET3, GGA1, GGPS1, GJA1, GNA13, GNAI1, GNG10, GNPTAB, GPC6, GRHL2, GRID2, GRK3, GRK6, GSK3A, GSK3B, GSPT2, GTPBP3, H2AC25, H2AJ, H2AX, H2BC21, H3-3B, H4C3, HAS2, HBP1, HDAC2, HDAC9, HECTD2, HELLS, HEPH, HESX1, HEXIM2, HHEX, HIF1AN, HIKESHI, HLTF, HMBOX1, HMG20A, HMOX1, HNRNPA1, HNRNPA2B1, HNRNPC, HNRNPL, HSD17B12, HSP90AB1, HSP90B1, HUWE1, ICMT, ID1, IDH3G, IER5L, IFI16, IGF2BP3, IGFBP2, IK, ILF2, ILF3, ING4, INHBA, IRX2, IWS1, JARID2, JPT1, JUP, KCNMB4, KCNN2, KDR, KIAA0319L, KIAA1143, KIF11, KIF15, KIF26A, KIF2C, KIFBP, KLF5, KLHL5, KNTC1, KPNA3, LAMA4, LARGE1, LARP7, LASP1, LEFTY1, LHPP, LINGO1, LOXL2, LRAT, LRFN3, LRP2, LSG1, LSM3, LSM4, LYPD1, MAGED2, MAN2C1, MAP3K11, MAP3K12, MAPRE2, MAST1, MAT2B, MCTS1, MDC1, MED12, MED17, MED25, MEX3C, MINDY2, MKKS, MLH1, MLLT10, MOBP, MORF4L1, MORF4L2, MOSPD3, MPND, MRPL15, MRPL43, MRPL47, MRPS11, MRPS18B, MRPS23, MRPS27, MRPS31, MSC, MTF2, MTM1, MTSS1, MUS81, MYNN, MYO9A, NAALAD2, NANOG, NBR1, NCBP1, NCDN, NDUFA11, NDUFA2, NDUFB5, NDUFB8, NEBL, NEDD4L, NFE2L3, NIP7, NIT1, NKIRAS1, NKTR, NME7, NMU, NOC3L, NOL6, NOTCH1, NSD3, NSUN3, NUCKS1, NUDT4, NUFIP2, NUP160, NUSAP1, OAZ2, OBSL1, ODF2L, OGA, OGT, OIP5, OSBPL1A, OSGEP, OXA1L, PAK1, PARG, PCBP1, PCF11, PCNX3, PCSK5, PDCL, PDPN, PER2, PGM2L1, PHF23, PHF8, PIF1, PIH1D1, PIK3R3, PIN4, PIP4P1, PIP5K1C, PIPOX, PITX2, PLEKHA3, PLEKHG3, PLPP1, PLPP5, PNMA1, POLDIP3, POLE3, POLR3E, POLR3G, POU2F1, POU5F1, PPM1B, PPP1R10, PPP1R11, PPP1R15A, PPP1R2, PPP2R1A, PPP2R1B, PPP2R3A, PPP2R3C, PPP2R5C, PRCC, PRDX1, PRKAR1A, PRKRIP1, PRNP, PRORP, PRPF19, PRPF38A, PRPSAP1, PRR11, PRSS8, PSEN2, PSMB1, PSMC2, PTN, PTPN2, PTPN3, PUM1, PWP1, RAB15, RAB17, RAB25, RAB3GAP2, RAB4B, RAB5A, RAD23A, RAD54B, RANBP10, RASA1, RASL11B, RBBP9, RBM22, RBM23, RBM39, RBPMS, RCOR3, RDH10, RDH11, REST, RETREG3, RFX1, RGS10, RIC8B, RIF1, RIPK1, RMI1, RNF14, RNF24, RNF31, ROR1, RPL15, RPL30, RPL36A, RPL7, RPL9, RPLP1, RPS18, RPS26, RPS29, RPS3A, RRN3, RRS1, RSF1, RSRC2, RTN2, SAP30, SASH1, SAT1, SAV1, SCAF1, SCG3, SCNM1, SCNN1A, SDCCAG8, SDHD, SENP2, SERPINA1, SET, SF3B5, SFPQ, SFRP1, SFRP2, SFXN1, SGK3, SGMS1, SGTA, SH3GL3, SINHCAF, SKIL, SLC38A2, SLC39A1, SLC3A2, SLC44A1, SLC7A11, SLC7A5, SMAD3, SMARCAD1, SMG7, SNAPC1, SNAPC3, SNRPA, SNRPD3, SNX1, SORT1, SOX2, SP2, SPAG9, SPCS2, SPIRE1, SPRED1, SSBP3, SSR4, ST3GAL2, STAP2, STAT3, STC1, STXBP2, SUFU, SULF1, SUSD6, TAF12, TAF15, TALDO1, TARBP2, TBC1D10B, TBC1D17, TBL1XR1, TBP, TCAF1, TCF20, TCF7L1, TCF7L2, TEAD2, TGIF2, THBS2, THOP1, TIA1, TIAL1, TIMM23, TIMM8B, TIMM9, TIMP4, TIPIN, TJP3, TLE1, TLE2, TLE3, TMEM108, TMEM109, TMEM123, TMEM160, TMEM63A, TMSB10, TNC, TNFAIP2, TNRC6A, TOP2A, TPM3, TRA2A, TRIM22, TRIM24, TRIR, TRIT1, TRPC4AP, TSC22D1, TSLIG3A, TTF2, TUBB, TUBG1, TXNDC12, TXNRD1, UBC, UBE2C, UBE2D3, UBE2T, UBE2W, UBP1, UBQLN4, UBR1, UBR5, UFD1, UFM1, UGT8, UIMC1, URM1, USO1, USP25, USP44, USP49, USP7, VASH2, VASP, VAT1, VCAN, VIM, VPS35, VPS52, WBP11, WDFY2, WDR36, WDR77, WDR81, XAB2, XRRA1, YJU2, ZCCHC14, ZCCHC3, ZCRB1, ZEB2, ZFP36L1, ZFYVE19, ZIC1, ZIC2, ZIK1, ZNF140, ZNF217, ZNF281, ZNF286A, ZNF300, ZNF331, ZNF335, ZNF428, ZNF516, ZNF646, ZNF664, ZNF668, ZNF677, ZNF701, ZNF770, ZSCAN2

Column: oncotarget-07-64575-s002.xls-Sheet1-Unnamed_5
Caption: of these sets directly from published studies with a small change to their contents (**Table S1**)
Genes (146): AASDH, ADD3, ANKRD1, ARID1B, ATAD2, ATP6V1G1, B3GALT4, BAMBI, BMP7, BUB1B, BUB3, CA2, CA4, CABLES1, CACNA2D1, CAPZA2, CAVIN3, CCN2, CDC14B, CDC7, CDYL, COL12A1, COMMD3, COMMD7, CPT1A, DHDDS, DHRS3, DKK1, DPYSL2, DPYSL3, DTNA, DUSP12, DUSP6, ENPP2, EPHA1, EXOSC9, FBXW11, FEZ1, FGF2, FGFR1, FGFR2, FOXO1, FRAT2, FUS, GJA1, GNG10, GNPTAB, GRHL2, GTPBP3, H2AJ, HAS2, HESX1, HHEX, HMG20A, ICMT, IER5L, IFI16, IRX2, JARID2, JPT1, JUP, KCNN2, KDR, KIAA1143, KIF15, KLF5, KLHL5, LAMA4, LARGE1, LHPP, LINGO1, LRAT, LRFN3, MAN2C1, MED12, MLLT10, MSC, MTM1, NAALAD2, NANOG, NEBL, NFE2L3, NUCKS1, OBSL1, OGA, PARG, PDCL, PHF8, PIPOX, PLPP1, POLR3G, POU5F1, PPP2R1B, PPP2R3A, PRPF38A, PRR11, PTPN2, RAB5A, RAD54B, RBM22, REST, RIC8B, RIF1, RNF24, ROR1, RPS18, RPS3A, SET, SFRP1, SFRP2, SGMS1, SKIL, SLC44A1, SMARCAD1, SOX2, SPAG9, SPRED1, STAT3, SULF1, TAF12, TALDO1, TBL1XR1, TCF20, TCF7L1, THBS2, TIMM23, TLE3, TNC, TNRC6A, TOP2A, TRIM22, TRIM24, TSC22D1, UBE2D3, UBR5, UFM1, URM1, USP44, USP7, VPS52, WDR36, YJU2, ZEB2, ZFP36L1, ZIC1, ZIC2

Column: oncotarget-07-64575-s002.xls-Sheet1-Unnamed_6
Caption: of these sets directly from published studies with a small change to their contents (**Table S1**)
Genes (37): ARID1B, COMMD3, EOMES, FOXO1, HESX1, HHEX, HMG20A, IFI16, IRX2, JADE1, JARID2, KAT6A, KLF5, MED12, MLLT10, MSC, NANOG, NFE2L3, PHF8, POLR3G, POU5F1, PRDM14, REST, SALL1, SOX2, STAT3, TAF12, TAL1, TBL1XR1, TCF20, TCF7L1, TLE3, ZEB2, ZFP36L1, ZIC1, ZIC2, ZIC3
